Paper: PMC10986619
Source: Rummagene, which extracts columns of genes from supplementary tables. Genes are given as human symbols even where the study used another organism, and not in the table's order.

Column: spectrum.02981-23-s0001.xlsx-Kontoller-well96_3
Genes (8): ATP5PF, C4A, C3, BAG6, RLN2, F3, HMX1, ACKR2
